Paper: PMC10167063
Source: Rummagene, which extracts columns of genes from supplementary tables. Genes are given as human symbols even where the study used another organism, and not in the table's order.

Column: 10616_2023_575_MOESM1_ESM.xlsx-list_of_specifically_expressed-list_of_specifically_expressed_genes_in_hiPS-BxcmP_cells_extracted_from_Differentially_expressed_genes_table
Caption: Supplementary file1 (XLSX 2755 kb)
Genes (98): ACTL6B, AMBN, ANKRD33, APOBEC3H, ARHGAP15, ARMC12, C6orf118, CALHM6, CATSPERQ, CCER2, CCR10, CENPS-CORT, CFAP144, CFAP96, CFC1, CGA, CGB8, CLDND2, CLEC18C, CMTM5, COX4I2, CSAG1, DHDH, DKKL1, ESX1, FAM131C, FAM167B, FAM209B, FATE1, FCER1G, FGF14, GABRA1, GNG13, GNGT1, GPBAR1, GPHA2, H1-3, H1-4, H2AC12, H2AC13, H2BC14, H2BC26, H3C11, H4C3, H4C5, HBA2, HES7, HMSD, HRC, IZUMO2, JSRP1, KCNE2, KIF19, KRTAP12-1, LBX1, LCN2, LHB, LMO1, LOC391322, LTC4S, LYPD2, MAGEA11, MESP1, MMRN1, MYO18A, MYOD1, NEUROG1, OASL, PAX3, PFN3, PHOSPHO2-KLHL23, PLD4, QRFP, REM1, RPS10-NUDT3, RPS27, RSPH9, RTBDN, S100A1, SCRT1, SCRT2, SFRP4, SGCA, SMIM18, SMIM45, SPACDR, SST, STMN4, TBX15, TFF3, TMEM114, TMEM190, TMEM225B, TNNT3, TSGA10IP, TUBB8, UNCX, VPREB3
